Paper: PMC10825052
Gene lists read by software from the paper's tables and supplementary files (Rummagene). Names were converted to human gene symbols, whatever the organism studied; row order is not kept.

Column: mmc1.docx-0-Gene
Genes (33): CDH5 CSF2RB POU5F1 IL1A CD163 CCL4 PTPRC SPI1 MIXL1 CD34 IL10 RUNX1 RIGI ITGAM IL6 TBXT IL1B HNF4A MRC1 GBP1 SOX2 NUP62 CSF1R PECAM1 NANOG CSF2RA EOMES CD68 KDR TNF CD14 CD86 SPN
